Paper: PMC11252478
Gene lists read by software from the paper's tables and supplementary files (Rummagene). Names were converted to human gene symbols, whatever the organism studied; row order is not kept.

Column: mmc5.xlsx-A-P_pattern_specification-Unnamed_1; mmc5.xlsx-A-P_pattern_specification-Unnamed_7; mmc5.xlsx-A-P_pattern_specification-Unnamed_13
Genes (189): ABI1, ACVR2A, ACVR2B, ALDH1A2, ALX1, ARC, ATM, ATP6AP2, AURKA, AXIN2, BARX1, BASP1, BHLHE40, BHLHE41, BMP2, BMP4, BMPR1A, BMPR2, BPTF, BTG2, CDON, CDX1, CDX2, CDX4, CELSR1, CELSR2, CER1, CFC1, COBL, CRB2, CRIPTO, CRIPTO3, CRKL, CTNNB1, CTNNBIP1, CYP26C1, DDIT3, DKK1, DLL1, DLL3, DMRT2, EMX2, EN1, EP300, EPB41L5, ETS2, FEZF1, FGF8, FOXA2, FOXB1, FOXC1, FOXC2, FOXF1, FOXH1, FRS2, FUZ, FZD5, GATA4, GBX2, GDF11, GDF3, GLI2, GLI3, GPC3, GRSF1, HES1, HES2, HES3, HES4, HES6, HES7, HEY1, HEY2, HEYL, HHEX, HIPK1, HIPK2, HNF1B, HOXA10, HOXA2, HOXA3, HOXA4, HOXA5, HOXA7, HOXB1, HOXB2, HOXB3, HOXB4, HOXB5, HOXB6, HOXB7, HOXB9, HOXC13, HOXC4, HOXC5, HOXD13, KAT2A, KDM2B, KDM6A, LEF1, LFNG, LHX1, LRP5, LRP6, MED12, MEOX1, MESP1, MESP2, MIB1, MLLT3, MSX1, MSX2, MYF6, NKD1, NKX3-1, NLE1, NODAL, NOG, NOTCH1, NR2F2, NRARP, OSR1, OTX1, OTX2, PALB2, PAX1, PAX6, PBX1, PBX3, PCDH8, PCGF2, PCSK5, PCSK6, PGAP1, PLD6, PLXNA2, POFUT1, POGLUT1, PRKDC, PSEN1, RARG, RBPJ, RING1, RIPPLY2, RNF2, ROR2, SCMH1, SEMA3C, SFRP1, SFRP2, SHH, SIX2, SIX3, SKI, SMAD2, SMAD3, SMAD4, SMO, SOX17, SRF, SSBP3, TBX1, TBX18, TBX19, TBX3, TBX6, TBXT, TCAP, TCF15, TDRD5, TGFBR1, TMED2, TP53, TSHZ1, TULP3, VANGL2, WDR77, WLS, WNT2B, WNT3, WNT3A, WNT5A, WNT8A, WT1, XRCC2, YY1, ZBTB16, ZEB2, ZIC3

Column: mmc5.xlsx-CHANG_cycling_genes-Unnamed_1; mmc5.xlsx-CHANG_cycling_genes-Unnamed_7; mmc5.xlsx-CHANG_cycling_genes-Unnamed_13; mmc5.xlsx-CHANG_cycling_genes-Unnamed_19; mmc5.xlsx-CHANG_cycling_genes-Unnamed_25; and 1 more
Genes (138): ADAMTS1, AMD1, ANKRD10, ANLN, ANP32E, ARL4A, ASF1B, ATAD2, AURKA, BARD1, BIRC5, BUB1, BUB1B, BUB3, CASP3, CCNA2, CCNB2, CCNF, CDC25A, CDC25C, CDC6, CDCA5, CDCA7, CDCA8, CDK1, CDKL5, CDKN3, CENPA, CENPF, CENPM, CENPQ, CIITA, CKAP2, CKAP2L, CKS2, DEPDC1, DEPDC1B, DHFR, DIAPH3, DKC1, DLGAP5, DONSON, E2F1, EFHC1, ESCO2, EXO1, EZH2, FAM111B, FANCG, FBXL20, FEN1, FOXM1, G2E3, GAS2L3, GINS2, GINS3, GMNN, GTSE1, H2AC6, H2AX, HELLS, HJURP, HMMR, IFIT1, ILF2, ITGB3, KDM5B, KIF20B, KIF22, KIF23, KIFC1, LMNB1, LYAR, MAD2L1, MAPK13, MBOAT1, MCM4, MCM5, MCM6, MCM8, MELK, MET, MLLT6, MND1, MNT, MZT1, NCAPD2, NCAPH, NLRP2, NUF2, NUSAP1, PBK, PCNA, PHTF2, PLK1, POC1A, PRIM1, PRIM2, PRPS2, PRR11, PSRC1, PTTG1, PWP1, RAD51AP1, RANGAP1, RECQL4, RFC2, RFC4, RRM1, RRM2, RUMY2, SACK1D, SCML1, SDC1, SGCD, SKA3, SLC30A7, SMC4, SPAG5, TACC3, TIMP1, TIPIN, TOP2A, TPX2, TRIP13, TSN, TUBA4A, TUBB, TUBB4B, UBE2C, UBE2S, UBE2T, UHRF1, USP1, WDR76, WSB1, ZNF814, ZNHIT2

Column: mmc5.xlsx-HSIAO_liver_genes-Unnamed_1; mmc5.xlsx-HSIAO_liver_genes-Unnamed_7; mmc5.xlsx-HSIAO_liver_genes-Unnamed_13; mmc5.xlsx-HSIAO_liver_genes-Unnamed_19; mmc5.xlsx-HSIAO_liver_genes-Unnamed_25; and 1 more
Genes (214): ABCB4, ABCC2, ABCC6, ACAA1, ACAA2, ACADSB, ACAT1, ACOX2, ACSL1, ACSM3, ADH6, AFM, AGT, AGTR1, AGXT, AHSG, AKR1C1, AKR1D1, ALAS1, ALB, ALDH1A1, ALDH2, ALDH6A1, ALDOB, ANG, AOX1, APOA1, APOA2, APOB, APOC1, APOC3, APOE, APOF, APOH, ARG1, ASGR1, ASGR2, ASL, ASS1, ATP13A3, BAAT, BDH1, BHMT, BZW1, C1R, C1S, C2, C3, C4A, C4BPB, C5, C8A, C8G, CASC3, CAT, CBS, CDH2, CDO1, CES1, CES2, CFB, CFHR4, CFI, CP, CPB2, CPN2, CPS1, CRADD, CRHBP, CXCR2, CYB5A, CYP27A1, CYP2B6, CYP2C18, CYP2C9, CYP2D7, CYP2E1, CYP2J2, CYP4A11, CYP4F3, DDT, DECR1, DHCR24, DPYS, EPHX1, F10, F12, F2, F5, F7, FABP1, FAH, FBP1, FGA, FGB, FGFR4, FGG, FMO5, FST, FURIN, GATM, GCH1, GGCX, GHR, GJB1, GLUD1, GPT, GSTA1, GSTA2, GSTO1, GSTZ1, GYS2, HABP2, HAL, HGD, HGFAC, HMGCL, HMGCS2, HNMT, HP, HPD, HPN, HPX, HRG, HSD17B4, IGFBP1, IL13RA1, ITIH1, ITIH2, ITIH3, ITIH4, KLKB1, KNG1, KYNU, LAMP2, LCAT, LGALS4, LIPC, LPA, LPIN2, LSR, MBL2, MGST1, MGST2, MSMO1, MST1, MTHFD1, MTTP, NAMPT, NAT2, NCOR2, NNMT, NR0B2, NR1H4, ORM1, OTC, PCBD1, PCCB, PCK1, PCK2, PCSK6, PGRMC1, PLG, PLIN2, PLOD2, PON3, POR, PRDX4, PROC, PROS1, PTGR1, PYGL, PZP, RARRES2, RBM4, RBP4, RGL2, RGN, RIDA, SC5D, SDS, SELENOP, SEPHS2, SERPINA1, SERPINA5, SERPINA6, SERPINA7, SERPINC1, SERPIND1, SERPINE1, SERPINF1, SERPINF2, SERPING1, SHMT1, SLC10A1, SLC2A2, SLC38A3, SLC39A14, SOD1, SORD, SSRP1, SULT2A1, SUPT4H1, TAF6, TAT, TDO2, TF, TFPI, TM4SF4, TST, TTR, UGT2B4, UGT2B7, VTN

Column: mmc7.xlsx-D5_vs_human_CS13-Unnamed_1; mmc7.xlsx-D5_vs_human_CS13-Unnamed_7; mmc7.xlsx-D5_vs_human_CS13-Unnamed_13; mmc7.xlsx-D7_vs_human_CS13-Unnamed_1; mmc7.xlsx-D7_vs_human_CS13-Unnamed_7; and 1 more
Genes (254): ABCC8, ADAMTS16, ADAP1, ADRA2A, ANKRD30BL, ANKRD61, ANKS1B, ANO9, ANXA13, AP1M2, ARHGEF19, ARHGEF38, ARHGEF4, ART3, ASCL1, ASTN2, ATP10B, AURKC, B3GALT1, B3GNT7, BCL11B, BRF2, C2orf81, C5AR1, C8orf34, CACNA2D4, CACNB3, CALHM2, CAMK1G, CAMK2B, CAPN6, CCDC110, CD160, CD79A, CDCP1, CDH10, CDH17, CDH3, CDH6, CDHR5, CDX2, CFAP91, CHGA, CHMP4C, CLDN10, CLDN4, CLDN6, CLIC5, CLIC6, CNR1, COCH, COL12A1, COL28A1, CPA1, CPA2, CRTAC1, CSMD3, CTAGE4, DBNDD1, DCC, DLG2, DNAAF3, DNAH11, DNAL4, DOCK3, DPP6, DPP7, DRC5, DTX1, DUSP18, DUSP4, EDN3, EFEMP1, EFR3B, EHF, EIF4E3, EPHA7, ESRP1, F2RL1, FA2H, FAM110C, FAM149A, FAM163A, FANK1, FBXL2, FBXO15, FHAD1, FHDC1, FNDC5, FRMD5, GABRB2, GADL1, GALNT3, GALR1, GARNL3, GJA4, GLRA3, GPM6A, GPR160, GPR63, GPRIN2, GPRIN3, GRHL2, HEYL, HLA-DPB1, HOXA1, HOXA2, HOXA3, HSF5, HSPB8, IFI27L1, IGSF9B, INCA1, IRF6, ITGA3, ITGB8, JPH3, KBTBD3, KCNB2, KCNH3, KCNH5, KCNH8, KCTD16, KIAA0319, KIAA1549L, KIRREL2, LEFTY1, LRRC23, LRRN1, LYPD6B, MARCHF2, MCOLN3, MECOM, MGAM, MMP24, MNX1, MOB2, MOXD1, MTUS2, MUC1, MYL5, MYZAP, NAP1L5, NDST3, NELL2, NETO1, NFASC, NIPSNAP3B, NLGN3, NPHS1, NPY1R, NRCAM, NRL, NTRK2, OLAH, PCDHB12, PCDHB13, PCDHB14, PCDHB16, PCDHGB3, PCDHGB4, PDE1C, PDGFA, PDX1, PI15, PITPNM3, PIWIL2, PLAAT5, PNMA2, POMC, PPFIA3, PRELP, PRSS12, PRSS35, QRICH2, RAB17, RASSF6, RASSF9, RBBP8NL, RCAN2, RGS20, RGS7, RIMBP2, RIMS2, RNF215, RSPH1, RTN4R, SAMD12, SAMD15, SCNN1A, SCTR, SEPTIN5, SEZ6L, SFRP5, SGPP2, SI, SIM1, SLC16A12, SLC16A14, SLC22A8, SLC25A35, SLC44A4, SLC46A3, SLC4A3, SLC4A4, SLC7A3, SLIT1, SLIT3, SLITRK2, SPATA17, SPHK1, SPHKAP, SPINT1, SPOCK1, SPTBN5, SRCIN1, SSTR1, ST8SIA2, STXBP5L, SV2B, SYNPR, SYT13, TACSTD2, TAF7L, TBX19, TC2N, TCEAL2, TGFA, TIFA, TIGIT, TMC5, TMEFF2, TMEM151B, TMEM163, TMPRSS2, TMPRSS4, TNFSF13, TRPC4, TRPM5, TTC21A, TTC39A, TTC9, TUBB3, UBQLNL, UGT8, USH1G, VEPH1, VSIG2, VWA3A, VWA5B2, WNT7B, ZBTB8B, ZCCHC12, ZNF709

Column: mmc7.xlsx-D5_vs_human_CS13-Unnamed_19; mmc7.xlsx-D5_vs_human_CS13-Unnamed_25; mmc7.xlsx-D5_vs_human_CS13-Unnamed_31; mmc7.xlsx-D7_vs_human_CS13-Unnamed_19; mmc7.xlsx-D7_vs_human_CS13-Unnamed_25; and 1 more
Genes (259): A2M, ABCA8, ABCB4, ABCC2, ABCG8, ABI3BP, ADAP2, AFAP1L2, AFP, AGMAT, AGT, AGXT, AGXT2, AHSG, AHSP, AKR1C2, ALAS2, ALB, ALDOB, AMDHD1, ANG, ANGPT1, ANKS4B, APBB1IP, APOA2, APOB, APOC1, APOH, APOM, ASB9, ASGR2, ASS1, ATP2B2, BCHE, BHMT, BRMS1, BST2, C2, C4BPB, C8A, CACFD1, CCDC69, CD14, CD163, CD200R1, CD34, CD93, CDC20B, CDH5, CFB, CHST13, CLCN4, CLDN2, CMKLR1, COLEC10, COMTD1, CP, CPB2, CPN2, CPS1, CRHBP, CSF3R, CXCL14, CXCL16, CXCL17, CYP4F3, CYRIA, DDR2, DDX3Y, DGAT2, DHRS4, DPYS, DRAM1, ECE2, EDNRB, EHD2, EMILIN2, ENG, ENPP1, EPO, ERAP2, ERG, ESAM, ETHE1, F12, F13A1, F2, FABP1, FAM78A, FCER1G, FER1L6, FGD2, FGG, FHL1, FOS, FST, FTCD, FXYD5, GALK1, GATA3, GBP4, GCGR, GCKR, GIPC3, GPR39, GYPA, HAL, HBG2, HGF, HINT2, HP, HPSE, HRG, HSD17B2, HTATIP2, HYAL1, IFI16, IGFBP1, IGSF1, IL22RA1, IL2RG, IL7R, INHBE, ITGB2, ITIH1, ITIH2, ITIH3, JAK3, JUNB, KDM5D, KDR, KHK, KLB, KLF2, KLHL4, KMO, KNG1, KRT222, LAMA4, LAPTM5, LFNG, LHX2, LIPC, LMO2, LRRC32, LYZ, MASP1, MAT1A, MBL2, ME1, METTL1, MMD, MMRN1, MMRN2, MOCOS, MPO, MPV17L2, MRC1, MRPL55, MRPS12, MSRB3, MT1E, MT1G, MT1H, MT2A, MUC3A, MYCT1, NCKAP1L, NPTX2, NR0B2, NR1H4, NT5E, NTMT1, NUDT7, OAF, OAS3, ORM1, OTC, PARP12, PCDH10, PCK1, PCOLCE2, PDGFRB, PEAR1, PKLR, PLG, PLVAP, PMP22, PPARGC1B, PRADC1, PRODH2, PRRG4, PTGS1, PTGS2, PTPRB, RAB3IL1, RAC2, RASGRP3, RBP4, RETSAT, RGN, RRP9, RTN4RL2, SERPINA11, SERPINA6, SERPINC1, SERPIND1, SERPINE1, SHE, SLC13A5, SLC17A1, SLC17A8, SLC17A9, SLC1A2, SLC22A9, SLC23A1, SLC25A20, SLC26A1, SLC2A2, SLC6A11, SLC6A19, SLC7A9, SLC9B2, SLCO4A1, SOAT2, SPON2, SSC5D, SSTR2, STAB2, STARD8, STING1, STMN2, SULT1A2, SULT2A1, SVEP1, TAL1, TAT, TBX18, TDO2, TF, THBS4, TIE1, TIMD4, TM4SF5, TMEM176A, TMEM45A, TNFRSF1B, TRIM55, TRIM6, TTPA, TUBA8, UGT3A2, USP18, UTY, VCAM1, VSNL1, WAS, XPNPEP2, ZFAND2A

Column: mmc8.pdf-0-Real-time_qPCR_primers
Genes (18): ACTB, AFP, BMP6, CDX2, FABP1, FOXA2, ID2, LEF1, NKX6-1, ONECUT1, OTX2, PDX1, RNF43, ROR2, RSPO3, SOX17, SOX9, WNT11
